Paper: PMC10034127 (part 1 of 19)
Gene lists read by software from the paper's tables and supplementary files (Rummagene). Names were converted to human gene symbols, whatever the organism studied; row order is not kept.

Column: mmc17.xlsx-Sheet1-Unnamed_1; mmc26.xlsx-Sheet1-Unnamed_14
Caption: abundant in response to treatment with both miR-542-3p mimic and inhibitor treatment (Figure 12, **Table S16**)  Table S16. List of proteins significantly altered in abundance in response to miR-542-3p mimic, inhibitor, both (p<0.05), n = 3, related to Figure 12
Genes (1331): AAGAB, AAMP, AARS2, AASS, AATF, ABCC1, ABHD14B, ABHD16A, ABHD5, ABR, ABRAXAS2, ACACA, ACAT2, ACLY, ACOT4, ACOX1, ACSL1, ACSL3, ACTR3B, ADA, ADAM9, ADAP2, ADD1, ADD3, ADGRG1, ADIPOR1, ADPGK, ADSL, ADSS2, AFAP1L2, AGPAT1, AGPAT2, AGPAT5, AHSA1, AIRIM, AK3, AK6, AKAP1, AKAP12, AKT1, ALDH18A1, ALDH1L2, ALDOA, ALKBH5, ALKBH8, ANAPC4, ANKHD1-EIF4EBP3, ANKRD27, AP1M1, AP1M2, AP3D1, AP3S1, AP5S1, APAF1, APEX2, APOB, APOOL, AQR, ARAP1, ARF6, ARFGEF1, ARHGAP17, ARHGAP19, ARHGAP5, ARID1B, ARID3A, ARIH2, ARL1, ARL2BP, ARMC6, ARPC1A, ARPP19, AS3MT, ASF1A, ASH2L, ASNS, ASXL1, ATF7, ATG16L1, ATG3, ATG4B, ATG7, ATP6V0D1, ATP6V1C1, ATP6V1F, ATP6V1H, ATP7B, ATP8B1, ATRN, ATRX, ATXN10, ATXN7L3B, AVL9, B3GNT2, BAG1, BAG4, BAG6, BAIAP2L1, BANF1, BCL2L1, BCL2L12, BCL7B, BDH1, BICD1, BIN3, BIRC5, BLM, BLTP2, BLVRA, BLVRB, BMPR1A, BOP1, BRAT1, BRD3, BRD8, BRF1, BSDC1, BTBD1, BTBD2, BUB3, BYSL, C11orf68, C17orf75, C2CD2, C2CD5, C3orf38, C4orf33, C6orf120, C9orf78, CA13, CA2, CABLES2, CALD1, CAMK1, CAMK2D, CAPN6, CAPRIN1, CAPS, CARM1, CASD1, CASKIN2, CASP6, CASP8, CAV1, CAVIN1, CBX5, CCAR2, CCDC12, CCDC174, CCDC43, CCDC91, CCNB2, CCNDBP1, CCNT1, CCT3, CCT5, CCT6A, CD109, CD44, CD46, CD47, CDC123, CDC34, CDC42BPA, CDC45, CDCA8, CDIPT, CDK1, CDK16, CDK4, CDK5, CDK5RAP3, CEBPB, CEBPZ, CENPH, CENPU, CEP78, CERCAM, CETN3, CFAP20, CHAF1B, CHCHD4, CHEK1, CHEK2, CHM, CHMP1B, CHMP2A, CHMP2B, CHMP3, CHMP4C, CHMP5, CHORDC1, CHPF2, CHUK, CINP, CIP2A, CKB, CKS1B, CLCN5, CLDN1, CLPTM1L, CLPX, CLSPN, CLUH, CMPK1, CNBP, CNKSR1, CNN3, CNOT10, CNOT6, CNTN1, COA7, COASY, COG4, COL4A1, COL4A3, COL6A1, COL6A2, COL9A2, COMT, COPG2, COPS5, COPS6, COPS7A, COQ6, COQ9, CORO1B, CPE, CPSF3, CPTP, CRABP2, CRADD, CRYBG1, CSK, CSNK1G3, CSRP1, CSTF3, CTDSPL2, CTF1, CTSB, CTSH, CTSZ, CTU2, CUEDC2, CUL1, CUL4A, CWC22, CWC27, CXorf38, CYGB, DAB2IP, DBT, DCAF1, DCAF11, DCAKD, DCBLD1, DCDC2, DCPH1, DCUN1D1, DDA1, DDB1, DDR1, DDT, DDX19A, DDX39B, DDX4, DDX42, DDX43, DDX47, DEK, DENND4C, DERL1, DESI1, DESI2, DGKE, DHCR24, DHRS2, DIAPH2, DIAPH3, DIP2B, DIS3, DIS3L, DIS3L2, DLG1, DLG5, DMXL1, DNA2, DNAAF5, DNAJA1, DNAJA2, DNAJA4, DNAJB1, DNAJC30, DNAJC7, DNAL1, DOHH, DOK7, DPH5, DPY19L1, DPYSL4, DSG2, DSTN, DTWD1, DUS2, DUSP3, DUT, DYNLL1, DYNLL2, DYNLRB1, DYNLT3, EAF1, EARS2, ECD, EDC3, EDF1, EDRF1, EEF1AKMT1, EEF1B2, EEF1D, EEF1G, EEF2, EEF2K, EFNB1, EHBP1, EHHADH, EIF1AD, EIF2B1, EIF2B2, EIF2B3, EIF3F, EIF3J, EIF3K, EIF3L, EIF4A3, EIF4EBP1, EIF4ENIF1, EIF4G2, EIF5A2, EIF6, ELAC2, ELAPOR2, ELL, ELOA, ELP4, EMC1, EML4, ENO1, ENPP1, ENTPD5, ENY2, EPB41, EPCAM, EPDR1, EPHA2, EPHA5, EPHB2, EPHB4, EPM2AIP1, EPN1, EPN2, ERCC2, ERCC4, ERF, ERGIC2, ERH, ERLIN1, ERMP1, ERO1B, ESYT2, ETF1, EXOC4, EXOSC10, EXOSC2, EXOSC3, EXOSC5, EXOSC6, EXOSC7, EXOSC8, EXOSC9, FAAH, FABP5, FADD, FADS2, FAF1, FAM120B, FAM193A, FANCA, FANCB, FANCG, FARP1, FARP2, FARSA, FARSB, FASTKD1, FBXL18, FBXL20, FBXO2, FBXO28, FBXO3, FBXO30, FBXO9, FCHO2, FDXR, FGD4, FHIP2A, FHIP2B, FHOD1, FIS1, FITM2, FKBP15, FKBP1A, FKBP3, FKBP7, FLAD1, FLCN, FLNB, FLVCR1, FMC1, FN3K, FOXJ2, FOXK1, FPGS, FPGT, FRAS1, FRG1, FRMPD3, FSCN1, FTO, FUBP1, FUCA2, FUOM, FYCO1, FYTTD1, G6PD, GAK, GAMT, GAPDH, GATAD2B, GATB, GBF1, GBP1, GCAT, GCLC, GDI1, GEMIN8, GET1, GET4, GFER, GGCX, GGNBP2, GHDC, GID8, GIPC1, GJA1, GLS2, GLT8D2, GNA12, GNAI1, GNAI3, GNG10, GNG12, GNL3L, GOLM1, GOPC, GORAB, GOT1, GPAT3, GPAT4, GPCPD1, GPD1L, GPT2, GPX8, GRAMD1A, GRB10, GRB2, GSDME, GSKIP, GSN, GSPT1, GSR, GSTM2, GSTM3, GTF2A1, GTF2A2, GTF2E2, GTPBP2, GTPBP3, H2AC20, H2AX, H2AZ1, H2BC12, H2BC26, HABP4, HACD4, HARS2, HAUS5, HCFC1, HCFC2, HDAC2, HEATR1, HEATR3, HEATR6, HECTD4, HJURP, HK2, HLTF, HMG20A, HMGB2, HMGN1, HMGN2, HMGN3, HMOX1, HOMEZ, HPS5, HS6ST1, HSP90AA1, HSP90AB1, HSPA2, HSPA8, HSPD1, HSPE1, HUS1, HYCC2, IBA57, IDH1, IGBP1, IGF2BP2, IGLL5, IK, ILK, ILRUN, INA, INPP1, INPP5K, INTS1, INTS10, INTS11, INTS13, INTS15, INTS2, INTS4, IPO4, IQGAP2, IRF2BPL, IRGQ, ISCA1, ISYNA1, ITGA2, ITPKA, ITPR2, ITPRID2, JAG1, KAT2B, KATNA1, KATNBL1, KBTBD4, KBTBD7, KBTBD8, KCTD10, KDM1A, KGD4, KIF1A, KIF21A, KIF2C, KIF3B, KLC1, KLC3, KLHL14, KMT2B, KPNA3, KRT19, KXD1, LACTB2, LAD1, LAMC2, LANCL1, LBR, LCP1, LDLR, LENG8, LEPROT, LGALS8, LIMS1, LIPA, LMNB2, LPCAT1, LPCAT2, LPCAT4, LRATD2, LRPAP1, LRRC40, LRRC8A, LRRFIP1, LRWD1, LSM14B, LSM4, LSS, LZIC, MAD2L1BP, MADD, MAFG, MAGOHB, MALT1, MAP1B, MAP1LC3B, MAP3K1, MAP4, MAP4K2, MAPK1, MAPK7, MAPK8, MAPKAPK2, MAPRE2, MAPT, MARK1, MARS2, MAT2A, MBD2, MBD3, MBOAT7, MBP, MCAM, MCM3AP, MCM7, MDH2, MDN1, ME1, MEA1, MED13L, MED26, MED30, MED4, MED8, MEGF9, METTL13, METTL17, METTL26, METTL3, MFN1, MFN2, MGAT1, MGRN1, MIA3, MINK1, MINPP1, MIS18A, MKRN2, MLF2, MLLT6, MMAA, MMACHC, MMP14, MMS22L, MOB1B, MOCS2, MON2, MORC3, MOSPD2, MOXD1, MPV17L2, MRPL10, MRPL12, MRPS2, MRPS27, MRPS28, MRPS34, MRTFB, MSH6, MSMO1, MSN, MT1F, MT1X, MTA1, MTFR1L, MTHFD1L, MTHFD2, MTHFSD, MTMR1, MTMR10, MTMR6, MYO5C, NAA10, NAA15, NAA16, NAA25, NAA35, NAA50, NABP2, NAGK, NAP1L5, NARS1, NAT14, NAXD, NBEA, NCAPD3, NCAPG2, NCAPH, NCAPH2, NCBP2AS2, NCDN, NCK2, NCKAP1, NCKAP5L, NCOA1, NCOA7, NDST1, NDUFB10, NDUFB11, NDUFB5, NEK7, NEXN, NF2, NFATC2, NFU1, NFYB, NHSL1, NHSL3, NIBAN1, NIPSNAP1, NIT2, NKTR, NLE1, NLN, NMRAL1, NOC2L, NOL11, NOL9, NOP14, NOS1AP, NOTCH2, NOVA1, NPC1L1, NPM3, NR2C2AP, NR3C1, NRBP1, NRDC, NRDE2, NRGN, NSD3, NSDHL, NT5DC2, NT5DC3, NTPCR, NUDCD1, NUP155, NUS1, NUSAP1, OAT, OCLN, OCRL, OGFOD1, OGG1, OMA1, OPHN1, ORC2, ORC4, ORC5, OSBPL11, OSBPL2, OSBPL8, OSTM1, OTUB1, OTUD6B, OXA1L, OXLD1, P3H4, PAK4, PALLD, PARN, PARP4, PARVA, PATL1, PBLD, PCBP2, PCDHB11, PCID2, PCK2, PCLAF, PCNA, PCNX3, PDCD10, PDCD2, PDCD2L, PDCD4, PDIA6, PDLIM5, PDLIM7, PDPK1, PDRG1, PDS5B, PES1, PEX1, PEX5, PFDN1, PFKM, PFN2, PGM3, PHF10, PHF12, PHF20L1, PHLDA3, PICALM, PIEZO1, PIGN, PIGU, PIGW, PIH1D1, PIK3R1, PITHD1, PJA1, PKM, PKMYT1, PLAA, PLCB1, PLCG1, PLEKHA1, PLEKHA2, PLEKHG5, PLOD1, PLPBP, PLS3, PM20D2, PML, PNKP, PNO1, PNPO, POLA1, POLD1, POLDIP2, POLE2, POLE3, POLR2B, POLR2J, POLR2L, POLR3F, POLRMT, POM121, POMK, POMP, POP5, PPID, PPIF, PPME1, PPP1R13L, PPP1R1B, PPP1R2, PPP1R7, PPP2R1A, PPP2R1B, PPP2R5E, PPP3CA, PPP4R3B, PPP6C, PPP6R3, PRADC1, PRDX5, PRDX6, PRIM1, PRKAA1, PRKAB1, PRKAG1, PRKAR1A, PRKAR2A, PRKAR2B, PRKD2, PROM1, PRPF6, PRR11, PRR12, PRR15, PSAT1, PSMB1, PSMC3IP, PSMC6, PSMD2, PSMD3, PSME3IP1, PTBP2, PTP4A1, PTPN1, PTPN11, PTPN2, PTPRF, PTPRJ, PTRH1, PTRH2, PUM2, PUS7, PXMP4, PYCR2, PYGO2, QARS1, QSER1, R3HCC1, R3HDM4, RAB11FIP1, RAB12, RAB13, RAB17, RAB18, RAB1A, RAB21, RAB27B, RAB29, RAB32, RAB34, RAB39A, RAB3GAP1, RAB3IP, RABEPK, RABGAP1, RABGGTA, RACK1, RAD18, RAD51AP1, RAD51C, RAF1, RANBP2, RANBP3, RANBP6, RANBP9, RANGAP1, RAP1GAP, RAPGEF5, RAPGEF6, RBIS, RBL2, RBM33, RBM42, RBM5, RBM8A, RBMS2, RBMXL3, RBP2, RBPJ, RCC1, RCC1L, RCL1, RCOR3, RDH10, REM1, RETREG3, RFK, RFX5, RHEB, RHOC, RIMOC1, RIOK2, RIOX1, RIOX2, RMC1, RMI1, RMI2, RMND5A, RMP64, RNASEL, RNASET2, RNF114, RNF14, RNF5, RNGTT, ROMO1, RPAP1, RPAP3, RPIA, RPL22, RPL22L1, RPL23, RPL36A, RPL37A, RPL7L1, RPLP1, RPS10, RPS11, RPS13, RPS15A, RPS16, RPS17, RPS19, RPS19BP1, RPS2, RPS20, RPS24, RPS25, RPS3, RPS3A, RPS5, RPS6, RPS6KA1, RPS6KA3, RPS6KA4, RPS6KB2, RPS7, RPS8, RPSA, RPTOR, RREB1, RRM1, RRP1, RRP36, RSPRY1, RTF1, RTF2, RUNDC1, S100A10, S100A6, SAAL1, SACK1B, SACK1G, SAR1A, SARAF, SARS1, SARS2, SASH1, SBNO1, SCAF4, SCD, SCFD2, SCPEP1, SCYL2, SDC1, SDC3, SDF2, SDHAF3, SEC11A, SEC13, SEC23B, SEC24C, SELENOO, SELENOS, SEMA3B, SEMA4B, SENP6, SEPTIN9, SESN2, SETD3, SF1, SF3A1, SF3A2, SF3A3, SF3B1, SFT2D3, SFXN1, SFXN2, SGSM3, SGTA, SH3BP5L, SH3D19, SH3KBP1, SHPRH, SHROOM3, SHTN1, SIRT6, SKA3, SKP2, SLC12A2, SLC12A7, SLC16A3, SLC1A5, SLC25A11, SLC25A22, SLC27A1, SLC30A7, SLC35B1, SLC36A4, SLC39A14, SLC7A1, SLC7A6, SLC7A6OS, SLC9A1, SLC9A6, SMAD4, SMARCA1, SMARCA2, SMARCAD1, SMCR8, SMG8, SMNDC1, SNAP23, SNAP29, SNCA, SNTB1, SNTB2, SNX10, SNX12, SNX7, SORD, SORL1, SPAG5, SPAG7, SPART, SPAST, SPC24, SPCS1, SPCS2, SPCS3, SPIN3, SPRY4, SPTBN1, SPTLC1, SPTLC2, SPTY2D1, SRBD1, SRCAP, SRD5A3, SREBF1, SRFBP1, SRGAP2, SRM, SRP54, SS18, STAG2, STAM2, STAT2, STEEP1, STIP1, STK3, STK38, STX12, STX17, STX2, STX3, STXBP4, SUCO, SUGP2, SUN2, SYF2, SYNJ2BP-COX16, TAB2, TAF11, TAF6L, TARBP1, TARDBP, TATDN1, TAX1BP3, TBC1D13, TBC1D15, TBC1D2, TBC1D22B, TBC1D7, TBCA, TBP, TBPL1, TCAF1, TCP1, TDP2, TELO2, TERF2IP, TFCP2, TFRC, TGFBR2, TGOLN2, TGS1, THEM6, THNSL1, THOC3, THSD7B, THUMPD1, TIMELESS, TIMM13, TIMM17A, TM7SF3, TMCC1, TMCO1, TMCO4, TMCO6, TMED1, TMEM167A, TMEM209, TMEM214, TMEM41A, TMEM41B, TMEM65, TMEM87A, TMPRSS2, TMSB4X, TMTC1, TMTC3, TMX2, TMX3, TNFAIP8, TNFRSF10A, TNK1, TOM1L2, TOMM34, TOMM70, TONSL, TOP3A, TOR3A, TPD52L1, TPM1, TPP1, TPT1, TRA2B, TRABD, TRADD, TRAFD1, TRAP1, TRIM27, TRIM3, TRIM33, TRIM4, TRIO, TRMT10C, TRMT112, TRMT2A, TRMT5, TRMT61B, TRNT1, TRPT1, TSC2, TSC22D2, TSEN54, TSPAN13, TSPAN2, TTC13, TTC19, TTPAL, TUBA1A, TWF2, TXNDC5, TXNDC9, TXNL4A, TXNRD2, TYK2, TYW1, UBAC1, UBAP1, UBE2B, UBE2D4, UBE2E1, UBE2G1, UBE2L3, UBE2M, UBE2O, UBE2Q1, UBE2R2, UBE2S, UBE2T, UBL5, UBN1, UBP1, UBR4, UBXN2B, UBXN6, UBXN7, UBXN8, UCHL5, UFL1, UGT8, UNC13B, UNC45A, UPP1, UQCC3, UQCRH, URGCP, URM1, USP1, USP11, USP13, USP15, USP22, USP39, USP9X, UTP14A, UTP4, UTRN, VAMP7, VANGL1, VAPB, VASN, VAV2, VBP1, VCPIP1, VDAC1, VDAC2, VDAC3, VEZT, VHL, VMA22, VPS13A, VPS18, VPS25, VPS26A, VPS35L, VPS39, VPS41, VRK1, VRK2, VRK3, VWA8, VWF, WBP2, WDR20, WDR37, WDR45B, WDR46, WDR7, WDR82, WDSUB1, WNK3, WNT11, WRAP53, WRNIP1, XAB2, XPO4, XRCC6, YEATS4, YIPF2, YIPF5, YY1AP1, ZBED3, ZBTB40, ZC3HAV1, ZC3HC1, ZDHHC17, ZFP36L2, ZFYVE21, ZNF277, ZNF446, ZNF598, ZNF614, ZNF618, ZNF703, ZNG1B, ZNHIT2, ZPR1, ZWINT, ZYX, ZZEF1

Column: mmc17.xlsx-Sheet1-Unnamed_8; mmc27.xlsx-Sheet1-Unnamed_14
Genes (941): AARSD1, AASDHPPT, ABCB11, ABCC4, ABCF1, ABHD14B, ABHD17A, ACBD5, ACIN1, ACSL1, ACTN1, ACTN4, ACTR2, ACTR5, ADO, ADPGK, AFF1, AGO1, AGO2, AGRN, AHCTF1, AHNAK, AHSA1, AIFM2, AIP, AK2, AKAP12, AKAP17A, AKAP8, AKAP9, AKR1A1, ALDH3A2, ALKBH1, ALKBH7, AMER1, AMPD2, ANK3, ANKRD22, ANKRD49, ANKRD54, ANLN, ANP32B, ANXA11, ANXA2, AP3B1, AP3D1, AP4S1, AP5B1, AP5Z1, APEH, APLP2, APOBEC3B, APPL1, ARGLU1, ARHGAP1, ARHGAP18, ARHGAP29, ARHGEF16, ARHGEF2, ARID2, ARL15, ARL3, ARL6IP4, ARMC6, ARMC9, ARPIN-AP3S2, ASAP2, ASCC3, ASPM, ATAD1, ATIC, ATL2, ATOX1, ATP5MG, ATP6V1B2, ATP6V1C1, ATP6V1E1, ATP6V1F, ATP6V1H, AVEN, B3GNT2, BAG6, BCAP31, BCKDK, BCL2L13, BCLAF1, BIRC5, BLOC1S2, BLVRA, BMS1, BNIP1, BPIFB1, BRD10, BRD7, BTF3L4, BUB1B, C1orf52, C2CD5, C2orf15, C5orf22, C6orf132, CA2, CAB39, CACUL1, CAD, CALD1, CAMKK1, CAMLG, CAP2, CAPNS1, CARD19, CASP2, CBR3, CBX4, CBX8, CC2D1A, CCDC134, CCDC137, CCDC174, CCDC47, CCDC51, CCDC88A, CCNA2, CCNB2, CCNL2, CCT4, CCT5, CCT6A, CD9, CDC42, CDC5L, CDCA3, CDIN1, CDK1, CDK11B, CDK12, CDK9, CELF1, CEP131, CEP55, CEP57, CEP85, CERK, CERS1, CGN, CHCHD2, CHEK2, CHERP, CHMP1A, CHMP1B, CHMP2B, CHMP7, CHRAC1, CHST14, CHTOP, CIAO2B, CISD1, CISD2, CKAP4, CLIC1, CLIC6, CLNS1A, CLPB, CLTC, CLUH, CNDP2, CNEP1R1, CNIH4, CNOT1, COBLL1, COG3, COG8, COL1A1, COL4A1, COMMD8, COMMD9, COPB2, COPS3, COPS4, COPS6, CORO1C, CPSF1, CPSF2, CPSF6, CPSF7, CRELD1, CRYZ, CSE1L, CSNK1G1, CSNK2A1, CTCF, CTDSPL2, CTNNA1, CTNNAL1, CTNNBL1, CUEDC2, CUL3, CUL4A, CWC22, CYB5R1, CYGB, CYP2U1, DAG1, DCAF7, DCP1A, DCTN1, DCTN2, DDA1, DDX23, DDX46, DEF6, DESI1, DGAT1, DGCR8, DHRS13, DHRS7, DHX38, DHX8, DIAPH3, DLG5, DMTN, DNAJA3, DNAJC5, DNAJC7, DNAL1, DNALI1, DNM2, DNPEP, DOCK7, DOCK9, DOLPP1, DPH5, DPY19L1, DSCC1, DSG1, DTWD2, DTYMK, DUT, DVL3, E2F4, EAF1, ECH1, ECPAS, EGLN1, EHMT1, EIF3A, EIF3G, EIF4G1, EIF5A2, EIF5B, EIF6, ELMO3, ELMOD2, ELP2, EML2, ENDOD1, ENGASE, ENOSF1, ENY2, EPB41, EPHB2, EPHX4, EPRS1, ERAP1, ERCC3, ERLIN1, ERLIN2, ERO1A, ERP44, ESD, ESRP2, ESS2, ESYT1, ETAA1, ETV6, EXOC8, FADS2, FAHD2A, FAM114A1, FAM120A, FAM193A, FAM50A, FAM76B, FARSB, FAU, FBN2, FBXW4, FH, FHIP2B, FIP1L1, FLYWCH2, FNTA, FOXM1, FRMD8, FTSJ3, FXYD6, FYTTD1, GABARAPL2, GABPA, GART, GBA2, GCC2, GCFC2, GCN1, GCNT1, GID8, GINS1, GINS3, GIT2, GLOD4, GLT8D2, GMNN, GMPPA, GNA11, GNAI2, GNAQ, GNB1, GNB1L, GNPAT, GOLGA4, GOLGA7, GOLGA8O, GOSR1, GPATCH1, GPD1L, GPHN, GPN1, GPRC5C, GPT2, GRB2, GRHPR, GRK6, GSTO1, GSTT2B, GTF2E1, GTF3C1, GTF3C3, GTPBP1, GYS1, H2AX, HACL1, HACL2, HAGH, HAT1, HCCS, HDAC10, HEATR1, HEATR6, HEBP1, HELB, HELLS, HERC2, HGD, HIKESHI, HINT1, HINT3, HK2, HLTF, HNRNPM, HNRNPU, HOOK2, HOXB7, HPCAL1, HSD17B10, HSP90AB1, HSPA2, HSPA8, HSPB1, HSPH1, HTATIP2, HYOU1, HYPK, IAH1, ICE2, ICOSLG, IDE, IDH3A, IFRD1, IFT140, IFT56, IGBP1, IGF2BP2, IGF2BP3, IGHMBP2, IKBKB, ILK, INCENP, INIP, INTS13, IPO13, IPO8, IQGAP1, IQGAP2, IRAK4, IRF2BPL, IRGQ, ISYNA1, ITPKA, JPT1, KANK1, KANSL1, KAT7, KCTD10, KIAA0753, KIAA1143, KIAA1217, KIAA2013, KIF23, KLC2, KLC3, KMT2E, KNL1, KPNA1, KRABD3, KXD1, LACTB, LACTB2, LAMB2, LAMB3, LAMTOR5, LAPTM4A, LARP1, LARP7, LARS1, LCP1, LDLR, LENG8, LETM1, LGALS3, LIAS, LIMCH1, LIPA, LMAN2L, LMNA, LMNB1, LMNB2, LRATD2, LRPPRC, LRRC59, LRWD1, LSM5, LSS, LTA4H, LTBP4, LYPLA2, LYSMD2, MACROH2A1, MAGOHB, MAGT1, MAP1LC3B, MAP3K1, MAP4K4, MAP7D2, MAPK1, MAPK7, MAPRE1, MAT2A, MCCC1, MCM6, MDH1, MED15, MED25, MEN1, MEPCE, METAP1D, METTL1, METTL26, METTL2B, MFAP1, MIER3, MIS12, MKNK1, MPI, MPRIP, MRFAP1, MRPL15, MRPL19, MRPL23, MRPS11, MRPS18A, MRPS18B, MRPS18C, MRPS23, MRPS5, MRRF, MSL1, MSX1, MT-ND6, MTAP, MTERF3, MTHFS, MTOR, MVB12A, MVD, MYG1, MYL6B, MYO5A, MYO5C, MYOF, NAA15, NAA20, NAA50, NAE1, NAMPT, NAPB, NAPG, NARF, NAXE, NCEH1, NCK1, NCK2, NDUFA13, NDUFA8, NDUFA9, NDUFAF1, NDUFAF2, NDUFAF3, NDUFS6, NECTIN2, NELFA, NEURL4, NFATC2IP, NFIC, NHERF2, NHP2, NIBAN1, NIFK, NIPBL, NIT1, NKAP, NKTR, NME1-NME2, NONO, NOP2, NOP9, NOPCHAP1, NPLOC4, NR2C2AP, NR2F6, NRAS, NRDC, NSD3, NSDHL, NSRP1, NT5DC2, NT5DC3, NUDC, NUDT16, NUDT21, NUDT5, NUF2, NUMA1, NUP54, NXF1, OBI1, OBSL1, OCRL, ODC1, OFD1, OGDH, OGFOD1, OSBPL9, OTUD5, P3H4, PABPN1, PAFAH1B2, PAIP2, PAK2, PALLD, PAN2, PAN3, PAPOLA, PAPOLG, PAPSS2, PARP1, PATJ, PATZ1, PAX6, PAXBP1, PBRM1, PCNX3, PCSK9, PCYT1A, PDCD10, PDIA5, PDLIM1, PDLIM5, PDLIM7, PDS5A, PDS5B, PDXK, PDZD8, PEA15, PEDS1-UBE2V1, PES1, PET100, PFDN6, PFKFB2, PHAX, PHC3, PHF10, PHF12, PHKB, PIBF1, PIGS, PIMREG, PIP4P1, PIR, PJA1, PLBD2, PLCB1, PLCB3, PLD3, PLEKHG5, PLPBP, PLRG1, PLS1, PMPCA, PNKP, PNMA8A, PNN, PNO1, PNP, POLA2, POLE, POLE2, POLE3, POLE4, POLR2A, POMK, PPCS, PPID, PPIF, PPIG, PPM1H, PPP1R13L, PPP1R3D, PPP2CA, PPP2CB, PPP2R1A, PPP2R1B, PPP2R5A, PPP5C, PPP6R3, PREPL, PRIM1, PRKD3, PRKRIP1, PRMT7, PRP4K, PRPF18, PRPF40A, PRPSAP1, PRRC1, PSMC1, PSMG2, PSPC1, PTBP1, PTGES2, PTGES3, PTP4A1, PTPN1, PTPRJ, PTRH2, PTTG1, PUF60, PUM1, RAB12, RAB2A, RAB3GAP2, RAB5C, RAD17, RAD21, RAD23A, RAD50, RALA, RALGAPB, RALGPS2, RANBP6, RAP1A, RAP2C, RAPH1, RASAL2, RAVER1, RBM15, RBM17, RBM25, RBM39, RBM7, RBP2, RBX1, RCC1, RCCD1, RECQL, REEP4, REXO2, RFC1, RFLNB, RGPD8, RHOD, RHOT2, RHOU, RILPL2, RIOX2, RNF181, RNF187, RNF34, RNGTT, RNPEP, RPA2, RPA3, RPL13, RPL19, RPL38, RPRD1A, RPS21, RPS23, RPS24, RPS27A, RPS7, RPUSD4, RRAGD, RSBN1, RTCA, RTF2, RTN1, RUFY1, RWDD1, RWDD4, S100A13, S100A2, S100A4, S100A6, SAAL1, SACK1H, SAE1, SAFB, SAFB2, SAP30BP, SAPCD2, SART1, SASH1, SBDS, SBNO1, SCAF8, SCYL2, SDAD1, SDCBP, SDHAF3, SERBP1, SERF2, SET, SGO1, SH3BP1, SH3BP4, SKA3, SKIC2, SKIC8, SLC17A5, SLC19A1, SLC23A2, SLC39A14, SLC4A1AP, SLC7A5, SLTM, SMARCA2, SMARCA5, SMARCB1, SMARCC1, SMNDC1, SMPD4, SMS, SMURF2, SNAPC3, SNRNP40, SNRPD1, SNX1, SNX3, SON, SPG21, SPINT2, SPR, SPRYD7, SRBD1, SREBF2, SREK1, SREK1IP1, SRM, SRRM2, STAG2, STAU2, STIP1, STX17, STX3, STX7, STX8, STXBP2, STXBP3, STXBP4, SUB1, SUGT1, SUPT6H, SYAP1, SYMPK, TAF5L, TAGLN2, TARS3, TAX1BP1, TBC1D15, TBCD, TBL1XR1, TCAF1, TDRKH, TEAD1, TEFM, TEPSIN, TERF1, TES, TFE3, TFIP11, THEM4, THOC3, THOP1, TIGAR, TIMM8A, TJAP1, TJP1, TK1, TLCD1, TMA16, TMEM109, TMEM214, TMEM222, TMEM41A, TMF1, TMX2, TNFRSF10B, TOM1L2, TOMM40, TOP2B, TOR1AIP1, TPI1, TPM1, TPP2, TRAF2, TRAF7, TRAPPC13, TRAPPC9, TRIM33, TRMT112, TRMT1L, TRMT61B, TRPT1, TRUB1, TSN, TSPAN14, TSPAN2, TSPAN3, TSPYL1, TSSC4, TTC19, TTC21B, TTF2, TTI1, TWSG1, TXNDC9, TXNL4B, TYSND1, UAP1, UBA1, UBA6, UBE2E1, UBE2F, UBE2G1, UBE2W, UBE3B, UBIAD1, UBL5, UBL7, UBR7, UBTF, UCK2, UCKL1, ULBP3, UMPS, UNC45A, UPF3B, UPRT, UQCC1, UQCC3, UQCRC1, URB2, USP1, USP14, USP33, USP36, USP47, UTP6, VANGL1, VAPB, VASN, VASP, VBP1, VCP, VPS25, VPS37A, VPS4A, VRK1, VWA3B, WBP4, WDHD1, WDR26, WDR33, WDR37, WDR55, WFS1, XAB2, XIAP, XPR1, XRN1, XRN2, YAE1, YIPF3, YIPF4, YOD1, YWHAZ, ZC3H18, ZFYVE26, ZMYM2, ZMYM4, ZNF143, ZNF326, ZNF512B, ZNF629, ZNF654, ZNF669, ZNF768, ZNHIT6, ZSCAN16, ZWINT, ZYX

Column: mmc17.xlsx-Sheet1-Unnamed_14
Genes (194): ABHD14B, ACSL1, ADPGK, AHSA1, AKAP12, AP3D1, ARMC6, ATP6V1C1, ATP6V1F, ATP6V1H, B3GNT2, BAG6, BIRC5, BLVRA, CA2, CALD1, CCDC174, CCNB2, CCT5, CCT6A, CDK1, CHEK2, CHMP1B, CHMP2B, CLUH, COL4A1, COPS6, CTDSPL2, CUEDC2, CUL4A, CWC22, CYGB, DDA1, DESI1, DIAPH3, DLG5, DNAJC7, DNAL1, DPH5, DPY19L1, DUT, EAF1, EIF5A2, EIF6, ENY2, EPB41, EPHB2, ERLIN1, FADS2, FAM193A, FARSB, FHIP2B, FYTTD1, GID8, GLT8D2, GPD1L, GPT2, GRB2, H2AX, HEATR1, HEATR6, HK2, HLTF, HSP90AB1, HSPA2, HSPA8, IGBP1, IGF2BP2, ILK, INTS13, IQGAP2, IRF2BPL, IRGQ, ISYNA1, ITPKA, KCTD10, KLC3, KXD1, LACTB2, LCP1, LDLR, LENG8, LIPA, LMNB2, LRATD2, LRWD1, LSS, MAGOHB, MAP1LC3B, MAP3K1, MAPK1, MAPK7, MAT2A, METTL26, MYO5C, NAA15, NAA50, NCK2, NIBAN1, NKTR, NR2C2AP, NRDC, NSD3, NSDHL, NT5DC2, NT5DC3, OCRL, OGFOD1, P3H4, PALLD, PCNX3, PDCD10, PDLIM5, PDLIM7, PDS5B, PES1, PHF10, PHF12, PJA1, PLCB1, PLEKHG5, PLPBP, PNKP, PNO1, POLE2, POLE3, POMK, PPID, PPIF, PPP1R13L, PPP2R1A, PPP2R1B, PPP6R3, PRIM1, PTP4A1, PTPN1, PTPRJ, PTRH2, RAB12, RANBP6, RBP2, RCC1, RNGTT, RPS24, RPS7, RTF2, S100A6, SAAL1, SASH1, SBNO1, SCYL2, SDHAF3, SKA3, SLC39A14, SMARCA2, SMNDC1, SRBD1, SRM, STAG2, STIP1, STX17, STX3, STXBP4, TBC1D15, TCAF1, THOC3, TMEM214, TMEM41A, TMX2, TOM1L2, TPM1, TRIM33, TRMT112, TRMT61B, TRPT1, TSPAN2, TTC19, TXNDC9, UBE2E1, UBE2G1, UBL5, UNC45A, UQCC3, USP1, VANGL1, VAPB, VASN, VBP1, VPS25, VRK1, WDR37, XAB2, ZWINT, ZYX

Column: mmc22.xlsx-Supplementary_Table_21A-Supplementary_Table_21A_List_of_gene_names_in_segments_of_Venn_diagram_in_Figure_17
Caption: mimic and inhibitor as well as corresponding mRNA detected in endometrial biopsies (Figure 17; **Tables S21**)  Table S21. S21A) List of gene names in segments of Venn diagram related to Figure 17. S21B) RNA-Seq data for human endometrial biopsies for mRNAs matching 1,063 proteins changed in response to miR-671-5p mimic, related to Figure 17. S21C) RNA-Seq data for human endometrial biopsies for mRNAs matching 362 proteins changed in response to miR-671-5p inhibitor, related to Figure 17. S21D) RNA-Seq data for human endometrial biopsies for mRNAs matching 87 proteins changed in response to miR-671-5p mimic AND inhibitor, related to Figure 17.Table 21A: List of gene names in segments of Venn diagram related to Figure 17.Table S21B: RNA-Seq data for human endometrial biopsies for mRNAs matching 1,063 proteins changed in response to miR-671-5p mimic, related to Figure 17.Table S21C: RNA-Seq data for human endometrial biopsies for mRNAs matching 362 proteins changed in response to miR-671-5p inhibitor, related to Figure 17.Table S21D: RNA-Seq data for human endometrial biopsies for mRNAs matching 87 proteins changed in response to miR-671-5p mimic AND inhibitor, related to Figure 17
Genes (66): ACACA, ADPRS, AFDN, AKTIP, ATP5MJ, BABAM2, C5orf15, CCN1, CIP2A, COQ8A, CYBC1, CYRIB, DCAF1, DCP1A, DENND10, ECPAS, EEF1AKMT4-ECE2, ENTR1, EPRS1, ESYT1, FHIP2A, FHIP2B, GFUS, GRK2, H1-3, HEXD, HPF1, ITPRID2, KYAT3, LARS1, LIAT1, LRATD2, LRMDA, METTL26, MOGS, NDUFAF8, NECTIN2, NME1-NME2, NOL12, NRDE2, OTUD7B, PABIR1, PAXX, PGAP6, PIGW, PIMREG, PLSCR3, PNMA8A, POGLUT2, PRXL2B, PSME3IP1, PTPA, QPRT, RELCH, RETREG2, SARS1, SELENOH, SELENOO, STEEP1, TEPSIN, TIMM23, TLCD4, TPM1, TUBGCP5, WASHC3, ZNHIT3

Column: mmc22.xlsx-Supplementary_Table_21A-Unnamed_1
Genes (17): ATP5F1D, CIAO2B, GET1, GSTT1, KRT6B, MIGA1, MRM2, NAXD, NSD3, ODR4, OGA, SPOUT1, TLCD3A, TRIR, UQCC6, UTP11, ZCCHC3

Column: mmc22.xlsx-Supplementary_Table_21A-Unnamed_3
Genes (5): BOP1, CAVIN1, MT-ND2, PYCR3, RETREG3

Column: mmc22.xlsx-Supplementary_Table_21A-Unnamed_4; mmc22.xlsx-Supplementary_Table_21B-Unnamed_3
Genes (1063): AAMP, AARSD1, ABCD1, ABCE1, ABHD11, ABHD5, ABHD6, ABL2, ABR, ACADM, ACADS, ACADSB, ACBD6, ACBD7, ACLY, ACO2, ACOT7, ACOX1, ACSL3, ACSL4, ACTB, ACTR2, ADD1, ADGRG1, ADISSP, ADK, ADO, AGK, AGPAT2, AGPAT3, AHCYL1, AK4, AK6, AKAP1, AKR7A2, AKT1S1, ALAD, ALDH18A1, ALDH1L2, ALDH3A1, ALG11, ALG13, ALKBH5, ANAPC13, ANAPC7, ANKLE2, ANKRD28, ANKRD40, ANKRD54, ANKS1A, ANP32E, ANXA1, AP1B1, AP1G1, AP1S3, AP2A1, AP2A2, AP2B1, AP4E1, APEH, APOO, APOOL, AQR, ARAP1, ARB2A, ARFGEF2, ARHGAP1, ARHGAP19, ARHGEF10, ARHGEF40, ARHGEF5, ARID2, ARID3A, ARIH2, ARL2BP, ARMC9, ARSB, ARV1, ARVCF, ASMTL, ASXL1, ATAD3A, ATE1, ATG12, ATG13, ATG16L1, ATG7, ATIC, ATL2, ATP2A2, ATP2C1, ATP6AP2, ATP6V1B2, ATP6V1G1, ATP9A, ATXN2, ATXN7L3B, B3GNT2, BACE2, BAG3, BAIAP2L1, BBS1, BCAP31, BCAT2, BCL2L13, BCL7B, BCLAF1, BDH1, BICD2, BIN1, BIRC5, BIRC6, BLOC1S2, BLTP1, BLTP3B, BLVRB, BOD1, BRAT1, BRD2, BRD8, BSPRY, BUB3, BUD31, C17orf75, C19orf47, C1GALT1C1, C3orf38, C6orf120, C9orf78, CA2, CACNB3, CALY, CAMKK2, CAMSAP1, CAMSAP2, CAP2, CAPN1, CAPN6, CARHSP1, CASD1, CASP6, CBFB, CBX1, CBX3, CCAR2, CCDC12, CCDC167, CCDC43, CCDC6, CCDC88C, CCDC91, CCNA2, CCNB2, CCND1, CCNDBP1, CCNT1, CCNY, CCT2, CCT4, CCT5, CCT6A, CCT7, CD276, CD46, CD55, CDC34, CDC42EP4, CDC50A, CDC50B, CDCA2, CDCA8, CDH1, CDK16, CDK19, CDK4, CDK5, CDK7, CDR2L, CDT1, CEP78, CEPT1, CERCAM, CERS4, CGGBP1, CHCHD3, CHD1L, CHMP1A, CHMP1B, CHMP2B, CHP1, CHST6, CIB1, CISD1, CKAP2, CKAP4, CLDN7, CLPTM1, CLPTM1L, CLPX, CMBL, CMTM4, CNNM3, COL6A1, COL6A2, COMMD7, COMMD9, COPA, COPE, COPS7A, CORO7-PAM16, COX19, COX5A, CPE, CPEB4, CPNE2, CPSF3, CPT1A, CRABP2, CRADD, CREB1, CRELD2, CROT, CSK, CTBS, CTDSPL2, CUL4A, CUL5, CUTA, CYB5R1, CYBA, CYP51A1, CYTH1, DALRD3, DAPK3, DAZAP1, DBN1, DBR1, DBT, DCAKD, DCDC2, DCLK1, DCUN1D5, DDAH1, DDAH2, DDRGK1, DDX39B, DEK, DENND6A, DERL2, DGCR2, DHCR24, DHDDS, DHTKD1, DHX33, DIABLO, DIAPH1, DLG5, DMRTA2, DNAJC24, DNTTIP1, DPH2, DPY19L1, DTNBP1, DTYMK, DYNC1H1, DYNC1LI1, DYNLL2, E2F4, EAF1, ECD, ECI2, ECT2, EDC3, EDRF1, EEF1D, EEF2, EHBP1L1, EHF, EI24, EIF2B1, EIF2B3, EIF2B4, EIF3J, EIF4EBP1, EIF4ENIF1, EIF4G1, EIF4G2, ELMO2, ELMO3, ELOVL1, ELOVL5, EMC10, ENOPH1, ENOSF1, ENPP4, ENY2, EP300, EP400, EPB41, EPHA2, EPM2AIP1, EPS8L1, ERCC6L, ERI1, ERLIN1, ERLIN2, ERO1B, ESRP1, ESYT2, ETF1, EXD2, EXO1, EXOC1, EXOC7, EXT1, EYA4, FAHD2A, FAM234A, FAM32A, FAM8A1, FANCD2, FAR1, FARP1, FASN, FASTKD5, FBXL18, FBXO4, FCHO2, FDFT1, FEM1B, FEN1, FLNB, FLOT1, FMNL2, FNTA, FSTL1, FUBP1, FUOM, FYCO1, FZD1, GAK, GALM, GALNT7, GALT, GATAD2A, GBF1, GCA, GCFC2, GDAP1, GDE1, GFPT2, GGA3, GGT1, GINS3, GIT1, GK5, GLDC, GLG1, GLO1, GMDS, GMEB1, GMPPA, GMPPB, GMPR, GNAI1, GNPNAT1, GOLGA4, GOLGA8O, GOLIM4, GOLPH3, GOSR1, GOT1, GPALPP1, GPAT4, GPRC5C, GPRIN1, GPSM1, GPSM2, GPX1, GRAMD1A, GRAMD4, GRB10, GRHL2, GRK6, GSTM4, GTF2E2, GTF3C2, GTPBP3, GYG1, HABP4, HACL1, HAGH, HAUS2, HCFC1, HCFC2, HDLBP, HEATR5B, HEBP1, HECTD3, HECTD4, HELLS, HELZ, HEMK2, HINT3, HIP1R, HK1, HLTF, HNRNPDL, HOXA7, HS2ST1, HS6ST1, HSD17B10, HSD17B12, HSP90AA1, HSPD1, HTT, IBTK, IDH2, IDH3A, IFIT3, IFT56, IFT88, IKBKB, IL1RAP, INF2, INPP1, INTS7, IPO11, IQCJ-SCHIP1, IRGQ, ISOC1, ISYNA1, ITFG1, ITGB3, ITPR3, JAG2, JMY, KAT8, KCTD10, KDM1B, KDM4A, KIAA0930, KIF11, KIF1B, KIF1C, KIF2C, KIF3B, KIF5B, KLHL26, KMT2B, KNSTRN, KPNA6, KRTCAP2, L3HYPDH, LAD1, LAMB1, LAMB3, LANCL1, LASP1, LCMT1, LENG8, LETM1, LIMA1, LIMCH1, LIN37, LIN52, LIN9, LLGL2, LMAN2L, LMNB2, LPCAT4, LPIN2, LRBA, LRRC1, LRRC20, LRSAM1, LSM14B, LSM7, LTAP1, LXN, LZIC, MAD1L1, MAGED1, MAP1S, MAP2, MAP2K3, MAP3K6, MAP3K7, MAP4K4, MAP4K5, MAP7D1, MAP7D3, MAPK1, MAPK8, MAPK9, MAPKAPK3, MARK3, MAVS, MAX, MBTD1, MCM7, MDN1, ME1, ME2, MED1, MED15, MED17, MED20, MEX3D, MFAP1, MFGE8, MGA, MGAT1, MGRN1, MICAL2, MICALL1, MIF4GD, MIOS, MIPEP, MMAA, MMACHC, MMADHC, MMP14, MNS1, MOCS2, MOSPD2, MPP7, MPZL1, MRGBP, MRI1, MRPL1, MRPL12, MRPL16, MRTO4, MSI1, MTA2, MTHFD2, MTMR1, MTMR3, MTMR6, MVB12A, MYG1, MYO1B, MYO5A, MYO5B, MYO5C, NAA10, NAMPT, NAPA, NAPG, NAV2, NCAPH, NCDN, NCKAP1, NDE1, NDST1, NDUFA13, NDUFA5, NDUFA7, NDUFA9, NDUFB8, NDUFS1, NDUFS2, NDUFS6, NDUFS7, NECAP1, NEDD4L, NEDD9, NEK7, NFATC2IP, NFIC, NFKB2, NGLY1, NGRN, NHERF1, NHLRC3, NHSL1, NHSL3, NIPBL, NKIRAS1, NMRAL1, NOTCH2, NOTCH3, NPM1, NR3C1, NRAS, NRBP1, NT5C3A, NT5DC2, NTHL1, NUBP2, NUF2, NUP210, NUP50, NUP58, NUP88, NUS1, NUTF2, NVL, OCRL, ODC1, OGDHL, OGFOD3, ORC6, OSBPL11, OSTM1, OTUD3, OTUD4, OTUD5, OXA1L, P3H2, PANK2, PAPOLG, PAPSS2, PAQR3, PAXBP1, PCBP1, PCCA, PCDH9, PCID2, PCIF1, PCNA, PDCD2L, PDCD6, PDLIM5, PDLIM7, PDPK1, PDXDC1, PDXK, PELI2, PEX3, PFDN2, PFDN5, PFKL, PGGT1B, PHC2, PHC3, PHF10, PHLDA2, PHLDB1, PIEZO1, PIGM, PIGS, PISD, PKN1, PKP2, PKP3, PLBD2, PLCB1, PLCB3, PLCB4, PLCD3, PLCG1, PLOD3, PLPP2, PLS1, PLXNB2, PML, PMM2, PNKD, POFUT2, POLE, POLE2, POLE3, POLE4, POLR1C, POLR3C, POLRMT, POM121, POMGNT2, POMK, POP4, POP5, PPCS, PPIH, PPM1H, PPP1R18, PPP1R1B, PPP1R21, PPP2CB, PPP2R5B, PPP2R5D, PPP5C, PPP6R1, PPP6R2, PPT1, PPWD1, PQBP1, PRKAA1, PRKAB1, PRKCH, PRR11, PRRC2B, PSMC2, PSMD2, PSMD3, PSME4, PTBP2, PTDSS2, PTK2, PTMA, PTMS, PTPN9, PTPRF, PTPRJ, PUM1, PYCR1, PYCR2, PYGB, PYGL, PYURF, RAB11FIP4, RAB12, RAB18, RAB25, RAB32, RAB3A, RAB3B, RAB43, RAB4B, RAB5A, RAB5B, RAB8A, RABGAP1, RABGGTB, RAC1, RAD21, RALB, RAMP1, RANGAP1, RAP1GAP, RAP1GDS1, RAP2B, RASA3, RAVER2, RBBP6, RBBP8NL, RBCK1, RBM15, RBM27, RDH11, REEP4, RFC5, RFK, RFX1, RGS19, RHEB, RHOD, RIGI, RLIG1, RMDN2, RMDN3, RMI1, RNF213, RNPEP, ROBO1, ROMO1, RPA3, RPAP1, RPAP3, RPL22L1, RPL23, RPL38, RPLP0, RPLP2, RPRD1B, RPS19BP1, RPS2, RPS6KA1, RPS7, RRM1, RRM2B, RSF1, RSPRY1, RSU1, RUFY1, RXRB, S100A13, SACK1G, SAFB, SALL2, SAR1A, SARAF, SCFD1, SCNN1A, SCOC, SCRN2, SCYL2, SDF4, SDSL, SEC16A, SEC23B, SEC24C, SEL1L3, SEMA3B, SERF2, SESN2, SF3A3, SF3B3, SFN, SFXN4, SH2B1, SH3BGRL2, SH3BP5L, SH3GLB2, SH3PXD2B, SHROOM4, SIN3A, SIN3B, SKP2, SLBP, SLC12A7, SLC1A5, SLC25A15, SLC27A1, SLC27A2, SLC30A7, SLC30A9, SLC31A1, SLC35A4, SLC35D1, SLC35E1, SLC35F2, SLC38A3, SLC44A2, SLC4A1AP, SLC4A2, SLC67A1, SLC7A5, SLC7A6OS, SLFN5, SLMAP, SLX9, SMAD1, SMARCB1, SMARCC2, SMARCD2, SMARCE1, SMG6, SMIM13, SMNDC1, SMPD4, SMPDL3A, SMYD5, SNX21, SNX24, SNX29, SOX4, SPAST, SPCS2, SPDL1, SPG7, SPINT1, SPPL3, SPRYD4, SPRYD7, SPTBN4, SPTY2D1, SRCAP, SRM, SRP68, SRRM2, SS18L1, SSB, SSBP1, SSNA1, ST7, STAG2, STAM2, STAP2, STAT1, STAT3, STAT5B, STIP1, STK17B, STRIP1, STX8, STXBP2, STXBP3, STXBP6, SUCLG2, SUCO, SUN2, SYNJ1, SYPL1, TAF10, TANC1, TATDN1, TBC1D10B, TBC1D13, TBC1D22B, TBC1D2B, TBC1D5, TBCA, TBCE, TBL2, TCF12, TCP1, TDG, TEX264, TFDP2, TGOLN2, TGS1, THOC2, THUMPD1, TIA1, TIMM10B, TIMM50, TIMP2, TIPRL, TJP2, TJP3, TK1, TLE3, TLN1, TM9SF4, TMC4, TMCC1, TMEM106C, TMEM115, TMEM147, TMEM165, TMEM214, TMEM39A, TMEM41B, TMEM68, TMEM87B, TMEM9B, TMT1A, TMX2, TMX3, TMX4, TNFRSF12A, TOM1L1, TOM1L2, TOMM34, TOR3A, TOX4, TP53I11, TPMT, TPR, TPX2, TRABD, TRAF7, TRAPPC2L, TRAPPC4, TRAPPC5, TRAPPC6B, TRAPPC9, TRIM16, TRIM28, TRMT10A, TRMT10C, TRRAP, TSC1, TSC2, TSC22D4, TSLIG2, TSPAN15, TTC19, TTC28, TTL, TTLL12, TUBA1A, TUBB2B, TUFM, TUFT1, TVP23B, TWF2, TXLNA, TXN2, TXNDC16, TXNL1, TXNL4B, TYW1, UAP1L1, UBAC1, UBAP1, UBASH3B, UBE2B, UBE2D2, UBE2F, UBE2H, UBE2J2, UBE2Q1, UBE3A, UBE3B, UBFD1, UBR2, UBR4, UBXN2B, UBXN4, UBXN6, UBXN7, UCKL1, UGDH, UNC119, UPF1, UPF2, UPRT, URB2, USF1, USP30, USP39, USP4, USP46, USP5, USP54, VAC14, VBP1, VPS13A, VPS26A, VPS29, VPS35, VPS37A, VPS45, VPS50, VPS52, VRK1, VTI1A, VWA5A, WBP4, WDHD1, WDR33, WDR37, WDR44, WDR45, WDR73, WDR77, WDR82, WDR89, WFDC2, WNK1, WNK3, WRNIP1, WWC2, WWP2, XPO4, XPR1, XTBD1, XXYLT1, YEATS4, YES1, YIPF4, YPEL5, YTHDC1, YWHAG, YY1AP1, ZBTB34, ZBTB40, ZC3H11A, ZC3H13, ZC3H14, ZMAT2, ZNF185, ZNF384, ZNF592, ZNF598, ZNF618, ZNF622, ZNF706, ZNF830, ZNRF2
